Paper: PMC13754583 (part 2 of 2)
Source: Rummagene, which extracts columns of genes from supplementary tables. Genes are given as human symbols even where the study used another organism, and not in the table's order.

Column: 41588_2026_2785_MOESM13_ESM.xlsx-Extended_Data_Fig_6a-Ensembl_Gene_ID
Genes (2399): A3GALT2, AAAS, AACS, AAGAB, ABCA1, ABCA5, ABCA7, ABCB10, ABCB8, ABCG1, ABHD12, ABHD4, ABHD5, ABI2, ABITRAM, ABLIM1, ABR, ABTB1, ACAA1, ACAD9, ACADS, ACAP1, ACAP2, ACKR3, ACP3, ACP5, ACSL1, ACSL3, ACSS2, ACTG1, ACTR3, ADA2, ADAM10, ADAM15, ADAM17, ADAM28, ADAM8, ADAMTSL4, ADARB1, ADAT1, ADCK2, ADCY3, ADCY4, ADGRE2, ADGRE5, ADGRG1, ADGRG5, ADH5, ADI1, ADIPOR2, ADISSP, ADPGK, ADPRH, ADTRP, AEN, AFG3L2, AGPAT1, AGPAT3, AGRP, AGTPBP1, AGTRAP, AHCTF1, AHSP, AIF1, AIFM3, AIM2, AIMP1, AIRIM, AK3, AKAP19, AKNA, AKR1A1, AKR1B1, AKR7A2, AKT2, ALDH18A1, ALDH2, ALDH3B1, ALDOA, ALG1, ALG12, ALG5, ALKBH1, ALKBH3, ALKBH5, ALKBH7, ALOX5, ALS2CL, AMFR, AMIGO2, AMN1, AMPD3, AMZ2, ANAPC1, ANAPC16, ANAPC5, ANGPTL6, ANKFY1, ANKLE2, ANKRD11, ANKRD13A, ANKRD13C, ANKRD13D, ANKRD28, ANKS6, ANO8, ANO9, ANP32A, ANXA1, ANXA11, ANXA3, ANXA7, AOC3, AP1G1, AP1G2, AP1M2, AP2A1, AP2A2, AP2B1, AP2S1, AP4B1, AP5B1, AP5Z1, APAF1, APBA2, APBA3, APBB1, APH1B, APLP2, APOBEC3A, APOBEC3H, APOL2, APOL6, APPL2, APRT, AQP3, ARAP1, ARAP3, ARF5, ARFGAP1, ARFGAP3, ARG1, ARHGAP11A, ARHGAP17, ARHGAP33, ARHGAP45, ARHGAP9, ARHGEF11, ARHGEF18, ARID4A, ARK2N, ARL11, ARL4A, ARL6IP6, ARMC5, ARMC8, ARMH1, ARPC1A, ARPC1B, ARRDC3, ASB13, ASB8, ASCC2, ASGR1, ASPSCR1, ASTE1, ATAD3A, ATAD3B, ATF5, ATG16L2, ATG2B, ATG3, ATG4B, ATG4D, ATG9A, ATIC, ATL2, ATL3, ATMIN, ATOX1, ATP11A, ATP2A3, ATP5MC1, ATP5ME, ATP6V0B, ATP6V1A, ATP6V1B2, ATP6V1F, ATP6V1H, ATRIP, ATXN10, ATXN7, AUP1, AURKAIP1, AURKC, AVIL, B3GNT5, B4GALT1, BACE1, BACH1, BAG5, BAG6, BATF, BBLN, BCAP29, BCAS4, BCAT2, BCL2A1, BCL2L11, BCL3, BCLAF1, BDH1, BDP1, BEST1, BHLHE40, BID, BIN2, BIRC2, BKGD, BLTP3B, BLVRA, BMP2K, BMS1, BOLA1, BORA, BRAT1, BRD8, BRD9, BRI3, BRI3BP, BRMS1, BRWD1, BST1, BST2, BTBD1, BTG2, BTN2A2, BTN3A2, BTN3A3, BZW2, C11orf58, C12orf75, C14orf119, C14orf93, C15orf61, C19orf53, C1D, C1QA, C1QBP, C1RL, C1orf162, C1orf35, C2CD3, C2CD5, C2orf68, C2orf76, C2orf92, C3orf38, C4BPA, C5AR1, C5orf34, C6orf62, C8G, C8orf33, C8orf76, C9orf72, CA1, CA11, CABLES2, CACNA2D4, CACTIN, CACUL1, CALCOCO2, CALHM2, CALHM6, CAMK1, CAMK4, CAMP, CAND1, CAND2, CANT1, CAPG, CAPN1, CAPN15, CAPN2, CARD6, CARS2, CASD1, CASP1, CASP4, CASP8AP2, CBFA2T2, CBLB, CBLN3, CBR1, CC2D1A, CC2D1B, CCAR1, CCDC102A, CCDC125, CCDC137, CCDC142, CCDC17, CCDC174, CCDC25, CCDC28B, CCDC57, CCDC61, CCDC69, CCDC77, CCDC88B, CCDC88C, CCDC93, CCHCR1, CCND2, CCND3, CCNDBP1, CCNE1, CCNI, CCNJL, CCNL2, CCNT2, CCNY, CCR7, CCRL2, CCZ1, CD163, CD1A, CD244, CD28, CD2BP2, CD300C, CD300E, CD33, CD36, CD3D, CD3E, CD4, CD40, CD44, CD46, CD52, CD53, CD59, CD72, CD74, CD8A, CD93, CD96, CDADC1, CDC26, CDC37, CDC42SE1, CDC42SE2, CDC73, CDIPT, CDK10, CDK11B, CDK20, CDK5RAP2, CDKN2D, CDR2, CEACAM1, CEACAM3, CEACAM4, CENPB, CENPN, CENPO, CENPQ, CENPT, CEP131, CEP135, CEP164, CEP170, CEP20, CEP295, CEP78, CEP89, CFAP36, CFAP45, CHCHD2, CHCHD3, CHD1L, CHD4, CHID1, CHMP2B, CHMP7, CHP1, CHRAC1, CHST15, CHST2, CHSY1, CHTF18, CIC, CIDEB, CILK1, CINP, CIRSR, CIZ1, CKAP4, CKS2, CLC, CLCN7, CLDN15, CLDND2, CLEC2B, CLEC2D, CLEC4A, CLIC1, CLIC3, CLINT1, CLNS1A, CLPTM1, CLPTM1L, CLTB, CLU, CLUH, CMC2, CMTM2, CMTR1, CNKSR1, CNOT10, CNOT11, CNOT12, COCH, COG4, COG8, COL9A3, COLGALT1, COMMD2, COMMD4, COMMD6, COMMD7, COMMD8, COMMD9, COMT, COPB1, COPRS, COPS7A, CORO1B, COX11, COX15, COX18, COX5B, COX7A2L, COX7C, CPPED1, CPSF2, CPSF3, CPSF7, CPTP, CR1, CRBN, CRCP, CREB3L4, CREM, CRK, CRKL, CRNKL1, CRTAP, CRYL1, CSE1L, CSF3R, CSGALNACT2, CSNK1E, CSRP1, CST3, CST7, CSTA, CSTB, CSTF2T, CTBS, CTDSP2, CTNNBL1, CTNS, CTSB, CTSS, CTSW, CTSZ, CTU2, CUEDC1, CUL1, CUL4A, CUTC, CUX1, CXCR1, CXCR2, CYB5D1, CYB5D2, CYB5R4, CYBC1, CYP1B1, CYP2U1, CYP4F12, CYTH4, D2HGDH, DAD1, DALRD3, DAP, DAPK3, DARS1, DAZAP1, DBI, DBNDD1, DCAF10, DCAF15, DCAF5, DCAF6, DCHS1, DCLRE1A, DCTD, DCTN3, DDAH2, DDOST, DDX17, DDX20, DDX21, DDX24, DDX39A, DDX49, DDX6, DDX60L, DEAF1, DECR1, DEDD2, DEF8, DEGS1, DELE1, DENND10, DENND1C, DENND2D, DENND3, DERA, DFFB, DGAT1, DGAT2, DGCR2, DGCR6L, DGKA, DGLUCY, DHFR, DHFR2, DHPS, DHRS13, DHRS7, DHTKD1, DHX37, DIAPH1, DIP2B, DIS3L, DLEC1, DLST, DMAC2L, DMTN, DNAJA1, DNAJB1, DNAJC10, DNAJC15, DNASE1, DNASE1L2, DNMT1, DNPEP, DNTTIP1, DOCK2, DOCK5, DOCK8, DOK1, DORIP1, DPH2, DPM1, DPP7, DPP9, DPY19L4, DRAM1, DRC9, DROSHA, DTD1, DTNBP1, DTWD1, DTX2, DUS1L, DUSP1, DUSP23, DUSP3, DUT, DVL1, DYNC1LI2, DYNC2LI1, DYNLL1, DYNLL2, DYNLRB1, DYNLT1, DYSF, E2F5, ECHDC1, ECHDC2, ECHDC3, ECHS1, ECPAS, EDEM1, EDEM3, EEF1D, EFCAB14, EFEMP2, EFR3A, EFTUD2, EGR1, EIF1, EIF1B, EIF3A, EIF3C, EIF3D, EIF3F, EIF3K, EIF3L, EIF4A2, EIF4H, ELAC2, EMB, EMC10, EMC4, EMILIN2, ENDOD1, ENGASE, ENHO, ENKD1, ENO2, ENPP5, ENTPD6, EP300, EPB41, EPHA1, EPHX1, ERFL, ERGIC3, ERLIN1, ERMAP, ERMARD, ERMN, ERO1B, ERP29, ERP44, ESD, ESS2, ESYT1, ESYT2, ETHE1, EVA1B, EWSR1, EXO5, EXOC1, EXOC3, EXOC6, EXOC8, EXOG, EXOSC2, EXOSC9, EYA3, EZH1, EZR, F11R, FAAH, FADS3, FAHD2B, FAM111A, FAM114A2, FAM117A, FAM117B, FAM120A, FAM120B, FAM149B1, FAM162A, FAM168B, FAM193B, FAM53C, FAM76B, FAM78A, FAM89A, FAM8A1, FANCD2, FAU, FBP1, FBXL16, FBXO44, FBXO45, FBXO6, FBXW5, FBXW9, FCGR2A, FCGR2B, FCGR3A, FCGR3B, FCHSD1, FCMR, FCN1, FCRL1, FCRL6, FCSK, FDPS, FERMT3, FERRY3, FES, FEZ2, FFAR2, FGD3, FGFBP2, FGFR1OP2, FGFRL1, FGL2, FGR, FHIP2B, FIS1, FKBP4, FKBP5, FLI1, FLII, FLOT2, FMNL1, FNBP4, FNDC3A, FOLR3, FOS, FOSL2, FOXN2, FOXO3, FOXRED1, FPGS, FRA10AC1, FRMD8, FRY, FSCN1, FUCA2, FUT7, FXN, FYB1, GAA, GAB1, GAB2, GABPB2, GALNS, GALNT2, GALNT3, GAPDH, GAPT, GARIN1A, GAS6, GAS7, GATD3, GBA1, GBP1, GBP2, GBP4, GCA, GCH1, GDF9, GDI2, GFI1B, GFOD2, GGA1, GGA3, GGCT, GGH, GGT7, GHDC, GID4, GIMAP1, GIMAP4, GIMAP6, GIT2, GLB1, GLIPR2, GLOD4, GLRX2, GLRX3, GLTP, GMFG, GMPR, GMPR2, GNA12, GNA13, GNB2, GNG11, GNGT2, GNPDA2, GNPTG, GNS, GOLGA7B, GOLGA8A, GOLM1, GOLM2, GOLT1B, GORASP1, GOSR1, GPA33, GPAA1, GPBAR1, GPBP1L1, GPCPD1, GPI, GPN1, GPR108, GPR132, GPR155, GPR162, GPR183, GPR20, GPRIN3, GPX3, GPX4, GRN, GRSF1, GSAP, GSDMD, GSPT1, GSR, GSTK1, GSTO1, GSTP1, GTF2B, GTF2H2, GTF3A, GTF3C5, GTF3C6, GTPBP3, GUCD1, GUSB, GYG1, GYPC, GYS1, GZMB, GZMH, H3-5, H6PD, HACD3, HADHA, HAPLN3, HAPSTR1, HASPIN, HAUS1, HAUS5, HBA1, HBA2, HBM, HBQ1, HCLS1, HCST, HDAC1, HDC, HDDC3, HDGF, HDHD2, HDHD3, HDLBP, HEATR5B, HEBP1, HEBP2, HELB, HELZ2, HEMK1, HEMK2, HEXB, HFE, HIGD1A, HINT1, HINT3, HIPK3, HK1, HLA-A, HLA-DMA, HLA-DMB, HLA-DOA, HLA-DOB, HLA-DPB1, HLA-DQA2, HLA-DQB2, HLA-DRA, HLA-DRB1, HM13, HMG20B, HMGA1, HMGB1, HMGB2, HMGCL, HMGN1, HMGN3, HMOX2, HNRNPH1, HNRNPM, HNRNPU, HOPX, HP1BP3, HPS5, HPS6, HPSE, HS1BP3, HSD17B8, HSDL2, HSP90AB1, HSP90B1, HSPA1A, HSPA1B, HSPA1L, HSPA8, HTRA2, HTT, IAH1, IARS2, ICAM2, ICAM3, ID3, IDI1, IDO1, IER2, IFI16, IFI35, IFI44, IFIH1, IFIT1B, IFITM2, IFNAR1, IFNLR1, IFRD1, IFT122, IFT22, IFT27, IFT46, IGF2R, IGFBP3, IGSF6, IGSF8, IK, IL10, IL11RA, IL12RB1, IL17RA, IL1R2, IL27RA, IL2RA, IL2RB, IL32, IL7R, ILF3, IMMP1L, IMMT, IMP4, IMPDH1, IMPDH2, INF2, INHBB, INIP, INO80E, INPP5K, INPPL1, INTS1, INTS3, INTS4, IP6K1, IPO5, IQCE, IQSEC1, IRAK3, IRF1, IRF2, IRF8, ISCA1, ISG15, ISYNA1, ITCH, ITGAE, ITGAL, ITGAX, ITGB1BP1, ITGB2, ITM2B, ITPK1, ITSN2, IZUMO4, JAML, JMJD1C, JMJD6, JOSD1, JPT2, JSRP1, JTB, JUNB, KANSL3, KARS1, KAT2B, KATNA1, KATNBL1, KATNIP, KCMF1, KCNAB2, KCNH3, KCNJ15, KCNK6, KCTD10, KCTD12, KCTD20, KCTD21, KDM1A, KDM8, KDSR, KIAA0040, KIAA0319L, KIAA0513, KIAA1191, KIAA1586, KIF21B, KIFBP, KIFC2, KLC2, KLF10, KLF13, KLF3, KLHL12, KLHL18, KLHL22, KLHL27, KLHL28, KLHL36, KLHL42, KLHL9, KLRD1, KLRF1, KPNA1, KPNB1, KPTN, L3HYPDH, LAIR1, LAMP1, LAMTOR1, LAPTM4A, LARP4B, LARP7, LAT2, LATS1, LCMT2, LCP1, LDAF1, LDB1, LEF1, LENG8, LFNG, LGALS1, LGALS3, LGALS3BP, LGALS4, LGALS8, LIAS, LIG1, LIG4, LILRA5, LILRB4, LIMS2, LIN7A, LLGL1, LMAN2, LMF2, LMNA, LNPK, LOXL3, LPCAT1, LPCAT2, LPXN, LRCH4, LRFN1, LRRC24, LRRC37A2, LRRC45, LRRC47, LRRC8A, LRRFIP1, LSM14B, LTA4H, LTBP4, LTF, LUC7L, LUC7L3, LXN, LY6G5C, LY96, LYAR, LYL1, LYN, LYRM2, LYSMD3, LZTR1, MACROH2A1, MAD2L2, MADD, MAF1, MAL, MAML1, MAN1B1, MAN2A1, MAN2B2, MANBA, MANSC1, MAP1S, MAP2K2, MAP2K3, MAP3K2, MAP3K3, MAP3K4, MAP3K6, MAP4K2, MAPK1, MAPK1IP1L, MAPK8IP3, MAPKAPK3, MARCHF6, MARCKSL1, MARF1, MARK3, MAST3, MAT2A, MATK, MBD6, MBOAT1, MBOAT2, MBOAT7, MCEMP1, MCM3AP, MCM5, MCMBP, MCUB, MCUR1, MDC1, MDM2, MED15, MED17, MEFV, MEGF6, MEGF9, METAP2, METTL14, METTL16, METTL18, METTL23, METTL8, METTL9, MFNG, MFSD1, MFSD12, MGA, MGAM, MGAT4B, MIB1, MICB, MICU1, MIIP, MIOS, MITD1, MKS1, MLF2, MLKL, MLX, MMP14, MMP25, MMP9, MNDA, MNMIP1, MNT, MOB2, MOB3A, MORC3, MOSMO, MOV10, MPC1, MPG, MPHOSPH8, MPIG6B, MPLKIP, MPPE1, MPST, MPV17, MPZ, MR1, MRFAP1L1, MRI1, MRM2, MRM3, MRNIP, MROH6, MRPL1, MRPL11, MRPL15, MRPL20, MRPL24, MRPL3, MRPL33, MRPL36, MRPL39, MRPL40, MRPL41, MRPL44, MRPL50, MRPL52, MRPL55, MRPS15, MRPS30, MRPS5, MS4A1, MS4A6A, MSH6, MSRB1, MT1F, MTARC1, MTCH1, MTERF2, MTIF2, MTLN, MTMR10, MTMR14, MTMR4, MTREX, MTRFR, MX2, MXD4, MYADM, MYBL1, MYBPH, MYCBP2, MYG1, MYH9, MYL12A, MYL12B, MYL4, MYL5, MYL6B, MYLIP, MYO15B, MYO1C, MYO1F, MYO1G, MYO7B, MZB1, MZT2B, N4BP2L2, NAA16, NABP1, NACA, NADK, NADK2, NADSYN1, NAE1, NAGA, NAGPA, NAGS, NAIF1, NAIP, NAMPT, NANS, NAPA, NARF, NASP, NAT1, NAXE, NBEAL2, NBN, NCAPD2, NCDN, NCF1, NCKAP5L, NCLN, NCR1, NCR3, NDE1, NDEL1, NDOR1, NDRG2, NDRG3, NDST1, NDUFA2, NDUFA6, NDUFAF3, NDUFB1, NDUFB4, NDUFB6, NDUFS8, NECAB2, NEDD1, NEDD9, NEIL2, NEK3, NEK4, NEK8, NELFB, NELL2, NEMP1, NENF, NEU1, NF1, NFU1, NFYA, NFYB, NHERF1, NIBAN3, NINJ2, NIPA2, NIPAL2, NIPSNAP3A, NISCH, NKG7, NLE1, NLRC3, NLRP1, NLRP3, NLRX1, NMB, NME3, NME6, NMUR1, NOA1, NOC2L, NOD1, NOG, NOL7, NOMO1, NOP14, NOP53, NOTCH1, NPC1, NR1H2, NRBF2, NRBP2, NRDC, NSUN3, NT5C, NT5DC1, NT5DC4, NT5M, NTAN1, NTNG2, NUCB1, NUCB2, NUDT1, NUDT12, NUDT13, NUDT17, NUDT3, NUDT4, NUMBL, NUP107, NUP153, NUP155, NUP160, NUP210, NUP214, NUP85, NUP93, NXPE3, OAS1, OAS2, OAT, OAZ1, OAZ2, OCIAD1, OCIAD2, OGFOD1, OGFRL1, OPRL1, OR2W3, ORAI2, ORMDL1, OSBPL3, OSBPL8, OSBPL9, OTUD1, OXA1L, OXER1, P2RX7, P3H1, P3H3, P4HTM, PABPC1, PABPC1L, PABPN1L, PACS2, PACSIN2, PAF1, PAFAH1B2, PAFAH1B3, PAG1, PAIP2, PANK3, PANK4, PAPOLG, PAQR4, PAQR7, PARL, PARP1, PARP12, PARP14, PARP15, PARP16, PARP2, PARP8, PARP9, PAXBP1, PBX2, PBX4, PBXIP1, PCBD2, PCBP1, PCGF5, PCK2, PCMTD2, PCNP, PCNT, PCNX3, PCSK7, PDCD10, PDCD11, PDCD4, PDCD7, PDE4A, PDE7A, PDHB, PDK2, PDLIM2, PDPK1, PEAR1, PELI2, PERP, PEX11B, PEX16, PFAS, PFDN5, PFKFB4, PFKL, PFKM, PGBD2, PGD, PGLS, PGM1, PGP, PGS1, PHAF1, PHB1, PHB2, PHC2, PHF1, PHF11, PHF12, PHRF1, PHTF1, PHYH, PI4KA, PI4KB, PIAS2, PIAS3, PIGG, PIGX, PIH1D1, PIKFYVE, PILRA, PIM3, PIP4K2A, PIP4P2, PIP5K1C, PITPNC1, PKD2, PKM, PKN2, PLA2G7, PLAAT2, PLAAT4, PLAU, PLAUR, PLBD1, PLCG2, PLCL2, PLEK, PLEKHB1, PLEKHB2, PLEKHG4, PLEKHM2, PLGLB1, PLIN2, PLIN3, PLIN4, PLIN5, PLK2, PLK3, PLK4, PLXDC1, PLXND1, PM20D2, PMM1, PMM2, PMPCA, PMVK, PNKP, PNMA1, PNO1, PNOC, PNP, PNPLA2, PNPLA8, PNRC2, POGLUT1, POLD1, POLE, POLG, POLR2A, POLR2D, POLR2E, POLR2L, POLR3C, POLR3E, POLR3GL, POLRMT, POM121, POT1, PPA2, PPIB, PPID, PPIF, PPIL2, PPM1A, PPM1F, PPM1N, PPP1R12B, PPP1R12C, PPP1R14A, PPP1R14B, PPP1R21, PPP1R3B, PPP2R1A, PPP3CC, PPP4R2, PPRC1, PRAM1, PRCC, PRCP, PRDM4, PREX1, PRF1, PRKAG2, PRKAR2B, PRKCD, PRKCSH, PROCR, PROK2, PRPF3, PRPF6, PRR7, PRRT2, PRSS36, PRSS41, PRXL2A, PRXL2C, PSAP, PSEN1, PSMA7, PSMB10, PSMC3IP, PSMC6, PSMD7, PSMD8, PSME1, PSPC1, PSRC1, PSTPIP2, PTAR1, PTCD3, PTDSS2, PTMS, PTPN18, PTPN22, PTPN4, PTPN6, PTPN7, PTTG1IP, PUM2, PXYLP1, PYCARD, PYGL, PYROXD1, PYURF, QARS1, QKI, QPCT, QTRT1, R3HCC1L, RAB11FIP2, RAB11FIP4, RAB27A, RAB29, RAB2B, RAB34, RAB36, RAB3D, RAB4A, RAB8A, RABAC1, RABEPK, RABL2A, RABL2B, RAC1, RAC3, RACK1, RAD23A, RAD9A, RAF1, RALA, RALGAPA2, RALGAPB, RALGPS2, RALY, RANBP1, RANGRF, RAPGEF1, RASA3, RASAL3, RASL11A, RASSF1, RASSF3, RBCK1, RBFOX2, RBM23, RBM25, RBM39, RBM48, RBP7, RCAN1, RCAN3, RCBTB2, RCC1, RCC2, RCN2, RCOR1, RDH10, REC8, RECQL, REEP3, RELCH, RELL1, RELL2, REM2, REPS1, RETN, RETREG2, RETREG3, REXO2, RFC1, RFK, RFXANK, RGCC, RGL2, RGL4, RGS14, RGS3, RHBDD2, RHOC, RHOT2, RIGI, RIN1, RING1, RINL, RIOK3, RMDN1, RMND1, RNASE2, RNASEH2B, RNF121, RNF130, RNF135, RNF167, RNF170, RNF185, RNF216, RNF40, RNH1, RNPC3, RNPEP, ROMO1, RPA1, RPAP2, RPF1, RPL10A, RPL13, RPL13A, RPL17, RPL18, RPL18A, RPL19, RPL21, RPL22L1, RPL23A, RPL24, RPL26L1, RPL27, RPL29, RPL3, RPL34, RPL35, RPL36, RPL37, RPL37A, RPL38, RPL41, RPL7, RPL7L1, RPL9, RPLP0, RPLP1, RPLP2, RPN1, RPS13, RPS14, RPS15, RPS17, RPS19, RPS2, RPS20, RPS24, RPS25, RPS26, RPS27L, RPS3, RPS3A, RPS6, RPS6KB2, RPS7, RPS8, RPUSD1, RRP7A, RSAD2, RSL1D1, RSPH3, RTCA, RTF2, RTRAF, RUSF1, S100A11, S100A5, S100A6, SAMD3, SAMD4B, SAMD9L, SAMHD1, SAMSN1, SBF1, SBNO2, SCAF11, SCAF8, SCAMP3, SCAP, SCARB1, SCIMP, SCLT1, SCPEP1, SDCBP, SDF2L1, SDF4, SDHB, SEC11A, SEC11C, SEC13, SEC14L1, SEC23A, SEC31A, SEC61A2, SECISBP2, SEH1L, SEL1L, SELENBP1, SELENOK, SELENOM, SELENOT, SELENOW, SELP, SELPLG, SEPHS2, SERINC3, SERP1, SERPINB1, SERPINH1, SESN2, SESN3, SETD3, SETD6, SETD7, SETD9, SETX, SF3A3, SF3B3, SF3B4, SF3B5, SFT2D2, SFXN3, SFXN4, SGK1, SGSM2, SGTA, SH2B3, SH2D3C, SH3BP5, SH3BP5L, SH3D19, SH3GLB2, SH3TC1, SHARPIN, SHFL, SHISA5, SHLD1, SHOC2, SHPRH, SIAE, SIAH2, SIGLEC1, SIGLEC10, SIGLEC8, SIGLEC9, SIN3B, SIPA1, SIRT3, SIVA1, SLA, SLAMF6, SLAMF7, SLC11A1, SLC12A6, SLC16A3, SLC16A5, SLC17A9, SLC18B1, SLC19A1, SLC1A7, SLC20A1, SLC25A15, SLC25A22, SLC25A24, SLC25A30, SLC25A39, SLC25A42, SLC25A44, SLC26A11, SLC27A1, SLC27A3, SLC27A4, SLC29A1, SLC2A3, SLC2A4RG, SLC2A6, SLC30A9, SLC31A2, SLC33A1, SLC35E3, SLC35H1, SLC36A4, SLC37A1, SLC37A2, SLC37A3, SLC39A10, SLC39A13, SLC39A4, SLC39A6, SLC3A2, SLC44A1, SLC45A3, SLC46A3, SLC4A1, SLC4A1AP, SLC4A2, SLC66A1, SLC66A2, SLC66A3, SLC68A1, SLC6A12, SLC7A7, SLC8B1, SLFN11, SLMAP, SLX9, SMAD2, SMAP2, SMARCA4, SMARCC1, SMARCD3, SMC2, SMC6, SMG9, SMIM14, SMIM19, SMIM20, SMOX, SMPD4, SMURF1, SMURF2, SMYD2, SNAP23, SNAP29, SNAPC2, SNAPC4, SNAPIN, SND1, SNN, SNRNP200, SNRNP35, SNRNP48, SNRNP70, SNRPA, SNRPB2, SNRPD3, SNRPE, SNX10, SNX11, SNX13, SNX14, SNX18, SNX22, SNX3, SNX33, SNX5, SNX6, SOCS3, SOCS4, SOD1, SORL1, SORT1, SOX15, SOX8, SP110, SP140L, SP3, SPACA9, SPAG9, SPG11, SPG21, SPG7, SPINT1, SPMIP8, SPOUT1, SPPL2A, SPR, SPRYD3, SPSB2, SPTBN1, SPTLC2, SREBF2, SRI, SRPK2, SRSF2, SS18L2, SSR1, SSR2, SSU72, ST14, ST3GAL1, STAB1, STAC3, STAP1, STARD3, STARD3NL, STAT2, STING1, STK11, STK11IP, STK16, STK17A, STK24, STK38L, STK4, STMN3, STRN4, STX10, STX11, STX17, STX3, STXBP2, SUCLG2, SUGT1, SUMO3, SUN2, SUOX, SUPT20H, SUPT5H, SURF1, SUSD2, SUSD6, SVBP, SVIP, SYNGR1, SYNJ1, SYTL1, SYTL3, SYVN1, TAF13, TAF1D, TALDO1, TANGO2, TAOK3, TAPBPL, TARS1, TARS3, TAS1R3, TATDN1, TBC1D10C, TBC1D13, TBC1D17, TBC1D23, TBC1D9, TBC1D9B, TBP, TBPL1, TCEA1, TCEA2, TCF19, TCF20, TCF3, TCF7, TCHP, TCIRG1, TCL1A, TCP1, TCTA, TDP2, TECR, TEDC1, TEP1, TERF2IP, TES, TESC, TESK2, TESPA1, TFB1M, TFB2M, TFG, TGFB3, TGFBR2, THAP11, THAP7, THBD, THEM4, THG1L, THOC5, THOC7, THOP1, THUMPD1, TIMELESS, TIMM21, TIMM22, TIMM29, TIMM50, TIMMDC1, TIPARP, TIPE1, TIPRL, TJAP1, TLE3, TLN1, TLR10, TLR2, TLR5, TMA7, TMBIM1, TMC6, TMCC1, TMCO4, TMED1, TMED3, TMEM101, TMEM109, TMEM116, TMEM120A, TMEM128, TMEM134, TMEM154, TMEM156, TMEM161A, TMEM175, TMEM176A, TMEM176B, TMEM18, TMEM181, TMEM186, TMEM191C, TMEM208, TMEM214, TMEM219, TMEM229B, TMEM38A, TMEM41B, TMEM43, TMEM45B, TMEM60, TMEM63A, TMEM69, TMEM70, TMEM71, TMEM86A, TMEM87B, TMF1, TMIGD3, TMT1A, TMUB2, TMX1, TNFAIP2, TNFRSF10A, TNFRSF10C, TNFRSF14, TNFRSF17, TNFRSF1A, TNFRSF1B, TNFRSF25, TNFRSF9, TNFSF10, TNFSF13B, TNFSF14, TNIP2, TNK2, TNPO1, TNS1, TOE1, TOM1, TOMM20, TONSL, TOP1, TOP1MT, TOP3A, TOP3B, TOR2A, TOR3A, TPCN2, TPI1, TPM3, TPM4, TPMT, TPR, TPRG1L, TPRN, TPT1, TRAF3IP2, TRAF5, TRAF7, TRAK1, TRAPPC14, TRAPPC2L, TRAPPC6A, TRAPPC8, TREML1, TRIB2, TRIB3, TRIM10, TRIM13, TRIM22, TRIM32, TRIM4, TRIM5, TRIM52, TRIM58, TRIM62, TRIM69, TRIOBP, TRIP12, TRIP4, TRIR, TRMT1, TRMT11, TRMT2A, TRMU, TRNAU1AP, TRPC4AP, TRPM2, TRPT1, TRPV2, TSC1, TSC2, TSEN15, TSEN2, TSPAN17, TSPAN2, TSPAN3, TSPAN31, TSPAN4, TSR1, TTC14, TTC21A, TTC31, TTC38, TTC9, TTI2, TTYH2, TUBA1B, TUBB1, TUBG2, TUBGCP2, TUBGCP3, TUBGCP6, TUT7, TXN, TXN2, TXNDC11, TXNDC12, TXNDC15, TXNDC17, TYK2, TYSND1, TYW5, UBA52, UBALD1, UBAP1L, UBASH3A, UBB, UBC, UBE2B, UBE2D3, UBE2E1, UBE2J1, UBE2Q2, UBE3A, UBE3B, UBE3C, UBL7, UBN1, UBR2, UBR4, UBXN1, UBXN8, UCK1, UCN, UCP2, UEVLD, UFC1, UFD1, UFSP2, UGCG, UGDH, UGP2, UHMK1, UIMC1, UNC13D, UNC45A, UPF1, UPF2, UPP1, UQCRB, UQCRC2, URB1, URI1, UROS, USP10, USP24, USP36, USP39, USP4, USP48, USP7, VAMP5, VARS1, VCL, VDAC3, VENTX, VEZF1, VMA22, VMP1, VOPP1, VPS13A, VPS16, VPS28, VPS33B, VPS36, VPS37B, VPS41, VPS4A, VPS51, VPS54, VPS8, VRK3, VTI1B, WASF2, WASHC2C, WASHC5, WBP1L, WBP2, WDFY2, WDFY3, WDR1, WDR3, WDR36, WDR47, WDR53, WDR74, WDR83, WDR83OS, WDR91, WDR97, WLS, WRAP73, WSB2, WTAP, WWP1, XAF1, XKR8, XNDC1N, XPC, XPO7, YAF2, YDJC, YEATS2, YIF1A, YIF1B, YIPF4, YJU2B, YRDC, YTHDC1, YY1AP1, ZBP1, ZBTB45, ZC3H18, ZC3H4, ZC3H6, ZCCHC4, ZCCHC8, ZCRB1, ZDHHC12, ZDHHC16, ZDHHC21, ZDHHC24, ZDHHC8, ZFAND1, ZFAND2B, ZFAND4, ZFP28, ZFP36, ZFYVE21, ZMAT5, ZMYM2, ZMYM5, ZMYND10, ZNF101, ZNF106, ZNF107, ZNF132, ZNF140, ZNF143, ZNF155, ZNF160, ZNF202, ZNF207, ZNF217, ZNF227, ZNF254, ZNF256, ZNF267, ZNF276, ZNF277, ZNF28, ZNF317, ZNF341, ZNF350, ZNF354A, ZNF383, ZNF384, ZNF385A, ZNF394, ZNF418, ZNF431, ZNF432, ZNF439, ZNF440, ZNF444, ZNF451, ZNF480, ZNF487, ZNF511, ZNF518A, ZNF529, ZNF561, ZNF592, ZNF598, ZNF614, ZNF638, ZNF641, ZNF672, ZNF699, ZNF7, ZNF701, ZNF718, ZNF737, ZNF75A, ZNF766, ZNF77, ZNF792, ZNF814, ZNF839, ZNF844, ZNF85, ZNF875, ZNF92, ZNHIT1, ZNRF2, ZSCAN25, ZSCAN29, ZSWIM6

Column: 41588_2026_2785_MOESM13_ESM.xlsx-Extended_Data_Fig_6c-Gene_Symbol
Genes (244): AAAS, ABCA7, ABHD4, ACAP1, ADI1, AIF1, AIM2, AKR1B1, AKR7A2, APOBEC3A, APOL2, ARAP1, ARG1, ARHGAP9, ARHGEF18, ATAD3B, ATF5, ATL2, AVIL, BRMS1, BTN2A2, C12orf75, C8G, CABLES2, CALHM2, CALHM6, CANT1, CAPG, CBR1, CCDC125, CCR7, CD36, CD93, CDK10, CEP135, CHMP7, CHST15, CHSY1, CHTF18, CINP, CKAP4, CKS2, COG4, COMMD9, CSRP1, CTSS, CXCR1, CYP1B1, DAD1, DDX39A, DECR1, DEF8, DHFR, DNASE1, DNASE1L2, DNPEP, ELAC2, ENGASE, FAM193B, FCGR2A, FCGR2B, FCGR3B, FOXRED1, FRA10AC1, FUCA2, GBA1, GGA1, GPR162, GTF3A, H3-5, HBA2, HDAC1, HEATR5B, HLA-DPB1, HNRNPM, HPSE, HSPA1A, IL2RB, IMP4, INPP5K, INTS1, IQCE, ITGAE, ITM2B, KAT2B, KCNAB2, KIAA0513, LDAF1, LGALS1, LGALS3BP, LGALS4, LILRA3, LIMS2, LTF, LY96, LZTR1, MAN2B2, MAP2K2, MAPKAPK3, MBOAT1, MCMBP, MDC1, METTL9, MFNG, MGAM, MIIP, MLKL, MMP14, MMP25, MNT, MRPL55, MT1F, MTCH1, MTERF2, MYL12A, MYL12B, MYL5, MYL6B, MYO7B, NADK, NAXE, NDST1, NDUFB4, NECAB2, NEIL2, NIPAL2, NIPSNAP3A, NISCH, NLRC3, NOC2L, NOMO1, NOP53, NTAN1, OPRL1, OTUD1, OXA1L, PABPC1, PACSIN2, PARP12, PCMTD2, PDLIM2, PFKM, PLEKHM2, PLIN2, PPA2, PPIB, PPM1N, PPP1R14A, PPP1R21, PRDM4, PRKCSH, PSTPIP2, PTPN18, PXYLP1, PYCARD, RAB11FIP4, RAPGEF1, RCBTB2, RETN, RGL2, RHOC, RNASEH2B, RNH1, RPL10A, RPL37A, RPLP1, RPS13, RPS2, RPS20, RPS25, RPS26, RPS27L, RPS6, RSPH3, SBF1, SCAP, SCPEP1, SELP, SERP1, SESN2, SH3GLB2, SH3TC1, SIGLEC9, SLAMF7, SLC16A5, SLC1A7, SLC25A44, SLC35H1, SLC39A4, SLC68A1, SMPD4, SOX8, SP140L, SPAG9, SPG7, SPRYD3, SPSB2, SPTLC2, ST14, SURF1, SUSD2, SYVN1, TCF19, TES, TLR2, TMEM154, TMEM175, TMEM176A, TMEM18, TMEM45B, TMEM63A, TNFRSF10C, TNFSF13B, TNFSF14, TOM1, TOMM20, TOR3A, TPI1, TRIM69, TRMU, TRPM2, TSPAN17, TSPAN3, TUBG2, TUBGCP2, TXNDC12, UBASH3A, UCP2, UNC13D, USP10, VMA22, VOPP1, VPS33B, WLS, WSB2, XAF1, ZNF101, ZNF155, ZNF160, ZNF256, ZNF276, ZNF431, ZNF701, ZNF737
